Paper: PMC11042215
Source: Rummagene, which extracts columns of genes from supplementary tables. Genes are given as human symbols even where the study used another organism, and not in the table's order.

Column: media-1.xlsx-Supp_Fig_1I-Unnamed_0
Genes (33): NDUFB9, NDUFA3, NDUFA8, NDUFB11, NDUFS3, NDUFS8, NDUFAB1, NDUFB1, NDUFA2, NDUFA1, NDUFB5, NDUFA6, NDUFS6, NDUFS1, NDUFB3, NDUFB6, NDUFB7, NDUFS4, NDUFS2, NDUFA13, NDUFB8, NDUFS5, NDUFA5, NDUFB4, NDUFV2, NDUFA12, NDUFV1, NDUFS7, NDUFA9, NDUFA11, NDUFB10, NDUFV3, NDUFA10

Column: media-1.xlsx-Supp_Fig_1K-Unnamed_0
Genes (9): UQCRC2, UQCRH, CYC1, UQCRQ, UQCR11, UQCRFS1, UQCRC1, UQCRB, UQCR10

Column: media-1.xlsx-Supp_Fig_1L-Unnamed_0
Genes (10): COX7C, COX5B, MT-CO2, COX4I1, COXFA4, COX7A2, COX6A1, COX5A, COX6B1, COX7A2L

Column: media-1.xlsx-Supp_Fig_1M-Unnamed_0
Genes (15): MT-ATP8, MT-ATP6, ATP5ME, ATP5PB, ATP5MG, ATP5PF, ATP5F1C, ATP5F1A, ATP5F1D, DMAC2L, ATP5PD, ATP5MK, ATP5F1B, ATP5MF-PTCD1, ATP5PO

Column: media-2.xlsx-D_Analyzed_Data_MitoCarta-Stats; media-2.xlsx-D_Analyzed_Data_MitoCarta-Stats_1
Genes (620): MTX1, MRPS23, PUS1, MRPS11, NFS1, FASTKD4, HPDL, TRMT10C, MRPL43, ACAD8, MRPL42, RECQL4, SIRT5, BID, MRPS9, NADK2, HINT1, MLYCD, FAHD1, UQCRC2, D2HGDH, MPC2, THG1L, MRPL47, CHCHD4, MRPL13, FXN, TIMM13, ACSF2, CCDC51, COQ5, NDUFAF3, TRNT1, MRPS18C, PNPO, NDUFV1, ALKBH7, MCEE, LYRM4, PDPR, LAP3, COASY, SFXN1, DLD, BCKDK, DBT, MRPS17, CHCHD3, ALDH18A1, PAICS, TIMM44, MRPL38, BCL2, COA4, HTATIP2, TIMM10, MRPL22, HEBP1, TOMM70, NME4, C8orf82, LACTB, FASTKD5, GUK1, ATP5ME, RDH13, CRYZ, BCAT2, SLC25A5, ACOT2, YARS2, MT-CO2, NLN, ACAA1, LDHB, ATAD3A, NDUFAF2, SLC25A12, GFM2, NFU1, MRPL19, NUDT19, TIMM17A, TOMM20, TXNRD2, ISOC2, FOXRED1, TRIAP1, DECR1, DMAC1, GLUD1, ATP5PO, PABPC5, MICU2, BAX, MTX2, TARS2, MRPL55, SARDH, NDUFA13, C1QBP, ELAC2, CPT2, PTRH2, GSTZ1, ACOT7, ALDH5A1, NDUFA6, RMDN1, PPIF, RHOT1, MRPL17, DHX30, CMC2, CHCHD5, MRPS12, TUFM, ACO2, ALDH4A1, RTN4IP1, IVD, LETM1, AKAP1, MCAT, NDUFB5, MRPL10, ETFB, SPRYD4, MRPS27, PRDX6, HADHB, HSD17B4, PPOX, ARMC10, NDUFS5, AGK, FECH, FKBP8, PHB2, SDHAF4, SPTLC2, NSUN2, SDR39U1, NDUFB11, DNAJC11, SURF1, MGME1, QDPR, TXN2, LACTB2, FDXR, IARS2, ACACA, TIMM9, SLC25A13, HIBADH, ECH1, MICOS13, GFM1, PDP1, MRPL21, AHCYL1, SSBP1, STARD7, MTHFD2, MRPL50, TIMM10B, SQOR, CLPP, PTGES2, HSDL2, PTRH1, ATP5F1B, PTCD3, PYCR2, COX4I1, TOMM6, FASN, MRPS35, NNT, MRPL37, SCP2, TIMM22, NDUFB8, GPT2, HADHA, TIMM8A, ETFA, UQCRB, ACADSB, NDUFA2, DNAJC19, TIMMDC1, LDHAL6B, MARS2, DTYMK, LYPLAL1, DAP3, APEX1, MRRF, NIT2, DARS2, UQCR10, COMT, GPX1, NDUFS1, COX7A2L, ECHDC1, UQCRC1, GSR, MCCC2, CASP8, PMPCB, MRPL53, CYB5R3, ATPAF1, MGST1, SDHA, NDUFB6, HMGCL, IMMT, MRPL27, TOMM22, MPST, GRPEL1, TOP1MT, RIDA, NIPSNAP3A, NIPSNAP2, RAB24, LIG3, DHTKD1, UQCR11, ACSF3, NDUFV2, ATP5F1A, SUCLA2, BCKDHB, ERAL1, IBA57, FAM162A, MRPL33, HARS2, PTGR3, PAM16, BCKDHA, LARS2, MRPL11, MRPS33, VDAC2, GATB, COX6A1, MAVS, CHCHD1, GRSF1, ACAD9, SLC25A20, CRAT, GPX4, SND1, MRPL16, TRMT1, DNAJA3, NDUFAF4, SNAP29, ALAS1, ALDH1B1, OXCT1, GCDH, RPUSD4, UQCC4, COA6, NDUFA10, CBR4, UNG, YME1L1, SHMT2, AK2, ABHD11, BLOC1S1, MRPL9, TFAM, TOMM34, GARS1, SPR, MTPAP, NDUFB9, PMPCA, ETFDH, HAGH, SLC25A22, NDUFB10, ETHE1, RFK, ABCD1, MRPS14, MRPL24, PDK3, FIS1, GLS, CHCHD7, NME3, NDUFA11, PPA2, DLST, ACLY, MTCH2, OCIAD1, OAT, PDHA1, ACAA2, LYRM7, CASP3, ARL2, EARS2, COX6B1, PCCA, MRPS25, LRPPRC, SCO2, ALDH3A2, MRPL40, TXNRD1, TIMM50, MRPL23, PCCB, MFF, NDUFA8, AGPAT5, PARK7, GOT2, SLC25A6, NIT1, GPD2, PDHX, MRPS6, TFB1M, MRPS31, SDHB, MGST3, DHRS4, TAMM41, ATAD1, NUDT2, ATP5F1C, UQCC2, PREPL, YRDC, CLPB, COQ9, KYAT3, MRPL12, GATD3, ISCU, GOLPH3, NAXE, COX20, ACSS1, IDH2, CARS2, HTRA2, ACOT9, SARS2, CS, SLC25A24, MRPS5, MRPL14, SLC25A10, ACOT13, MTRES1, CISD3, XPNPEP3, ALDH1L2, LONP1, ECI2, MRPL18, GATC, OXSM, MRPL3, MTHFD1L, NDUFS6, TMEM11, MRPL49, MMUT, PLPBP, PITRM1, ALDH9A1, TMEM205, AK3, CAT, COX5A, ATAD3B, DNM1L, OPA1, ATP5PB, CMC1, CHCHD2, NDUFA3, HINT2, PRDX3, PHB1, MFN2, MRPS30, NDUFAB1, DGLUCY, FDX2, TIMM23, ATP5F1D, ACADM, TRMT5, COX5B, MIPEP, COA3, NDUFB3, SUCLG1, NRDC, RMDN3, IDI1, AARS2, PDK1, PRDX5, MDH2, SAMM50, SCO1, GRHPR, TTC19, UQCRFS1, HSPA9, MRPS18A, OGDH, NIPSNAP1, TFB2M, OXA1L, NDUFV3, COX7C, ATP5MF-PTCD1, ECHS1, PHYH, MRPS7, POLDIP2, APOOL, MRM3, ALDH2, MRPL35, AFG3L2, ACAT1, NDUFS7, UQCRQ, FDPS, DHODH, NDUFS8, COQ8A, SDHAF2, MRPL44, MTIF3, EFHD1, IDH3G, HINT3, MAIP1, GCSH, CPT1A, CYB5B, MRPL41, TIMM8B, GLRX5, MECR, MRPL58, NDUFS4, NDUFB7, MRPL28, ACACB, SLC25A11, MTARC1, HSPD1, NIF3L1, HADH, PRXL2A, ATP5MK, AIFM1, MRPS26, ME2, NDUFA12, MCCC1, FAHD2A, ACSL1, BCS1L, PRDX4, SLC25A19, ACADVL, THNSL1, PNPT1, SPG7, MSRA, GADD45GIP1, ABCB10, MRPL2, TACO1, SEPTIN4, HDHD5, MRPS21, HSD17B10, NDUFA1, MIX23, POLRMT, MRPL1, STOML2, SUCLG2, SLC25A3, MRPS22, MRPL4, COA7, FDX1, MRPS34, IDH3B, NAXD, MRM1, COX7A2, PGAM5, DUT, IDH3A, MRPL52, SOD2, MT-ATP6, SFXN3, ABCD3, DLAT, VDAC1, MRPS28, SOD1, NDUFA5, NDUFA9, MTERF3, CLPX, AK4, MRPS18B, TIMCC, NDUFS2, UQCRH, DCXR, ATP5MG, MRPL45, PDHB, PYCR1, QRSL1, MRPS10, GSTK1, AKR7A2, CISD1, FH, GLOD4, ATP5PF, MRPL46, BDH1, HIGD2A, ECI1, NDUFS3, MRPL54, TOMM40, HIBCH, DIABLO, MRPS2, PLGRKT, PRKACA, COXFA4, QTRT1, CYC1, ABHD10, DMAC2L, SLIRP, IDE, MRPL15, ALDH6A1, NDUFB4, HSD17B8, ACADS, RPIA, STOM, TST, MMAB, KARS1, BCL2L13, PDE12, SLC25A1, MRPS16, MRPL48, GATM, HSPE1, MCU, DBI, CYCS, KGD4, CBR3, CLYBL, LYPLA1, RHOT2, PCK2, FASTKD2, TSFM, NUDT8, MT-ATP8, CPOX, ATP5PD, ACOT11, ABCB7, NUDT5, CCDC90B, COQ3, MTCH1, NDUFB1, VDAC3, SUPV3L1, MRPL39, ARF5, MTIF2, NT5DC2, MYG1, PRDX2, TOMM5, HCCS, TRAP1
